Paper: PMC9248112
Source: Rummagene, which extracts columns of genes from supplementary tables. Genes are given as human symbols even where the study used another organism, and not in the table's order.

Column: 12916_2022_Article_2415.nxml--Entrez_gene_symbol
Caption: 76% higher level in the uterine vein as compared to the radial artery (Table **3**)  Placental release and uptake. The ten proteins with the smallest FDR adjusted p-valuesPTNFAAH2FRZBSFRP1SCUBE3PGFPLAUTPPP2NOGTAGLNDEFB1INSPTHPLAURCRHBPTFF2VEGFATFF1STARCPLX2
Genes (20): CPLX2 CRHBP DEFB1 FAAH2 FRZB INS NOG PGF PLAU PLAUR PTH PTN SCUBE3 SFRP1 STAR TAGLN TFF1 TFF2 TPPP2 VEGFA

Column: 12916_2022_2415_MOESM2_ESM.xlsx-Placenta-specific_released_prot-GeneSymbol
Caption: Among the 4565 proteins, **2**  Additional file 2: Table S3. Complete overview of test results for all proteins, including placenta-derived proteins and placenta-specific released proteins
Genes (94): ADM ANGPTL4 AOC1 ASB9 BGN CCDC50 CLIC5 COL6A3 CPZ CRH CRIM1 CXADR CXCL10 CYB5R2 DIABLO DKK1 DKK2 DKK4 DNAJB9 EGFR ENDOU ERLEC1 FAAH2 FGF1 FGF9 FGFBP1 FLT1 FRZB GAGE2D GH2 GPC3 GREM1 GREM2 GSTA3 HMGB3 HOPX HSPA1A HSPB1 HSPB6 IL6 INHBA INSL4 ITIH5 KAZALD1 KRT1 KRT7 LGMN LRP2 MAPK13 MDK MGP MRPL21 MX1 NNMT NOG NQO1 NTN1 PACSIN3 PCDHGA10 PCDHGA12 PDGFRL PEA15 PGF PLAU PSTPIP1 PTN RASA1 RBP1 ROR2 RPL30 RSPO1 RSPO3 S100A10 S100A16 SCUBE3 SELENOW SERPINE1 SERPINE2 SFRP1 SH2D1A SMOC2 SNU13 SPINT2 SRP14 SRSF7 TAFA3 TFPI TFPI2 TGM2 TIMP3 TMEM106A TPP1 UBC VSIG2
